Paper: PMC11841141
Source: Rummagene, which extracts columns of genes from supplementary tables. Genes are given as human symbols even where the study used another organism, and not in the table's order.

Column: 13046_2025_3324_MOESM2_ESM.xlsx-Sheet1-proteinID
Genes (8): CCL5 CSF3 IL17A IL4 IL5 IL6 KITLG VEGFA

Column: 13046_2025_3324_MOESM4_ESM.xlsx-Sheet1-proteinID
Genes (16): CCL2 CCL5 CSF3 IFNG IL10 IL13 IL17A IL2 IL3 IL4 IL5 IL6 IL9 KITLG TNF VEGFA
